Paper: PMC7605290
Gene lists read by software from the paper's tables and supplementary files (Rummagene). Names were converted to human gene symbols, whatever the organism studied; row order is not kept.

Column: TCMJ-32-331.nxml--Harvoni_LED_SOF
Genes (5): ABCG2, CYP2C8, CYP2C9, CYP3A4, SLCO1B1
